Paper: PMC7245921
Gene lists read by software from the paper's tables and supplementary files (Rummagene). Names were converted to human gene symbols, whatever the organism studied; row order is not kept.

Column: 12885_2020_6919_MOESM3_ESM.docx-0-Gene
Caption: Primers and probes for ddPCR for the reference genes (Table S**1**)  Additional file 3
Genes (6): CHUK CYP1B1 GJB2 HTR2C NR5A1 UGT1A1

Column: 12885_2020_6919_MOESM3_ESM.docx-2-Gene
Caption: Primers and probes for ddPCR for the reference genes (Table S**1**)  Additional file 3
Genes (23): APP CACNA1A CASR CHUK CYP1B1 ELN FECH GCK GJB2 HSPD1 HTR2C KLK3 LRIG2 LRIG3 NR5A1 POLG POSTN SCN5A SLC2A1 TPH2 UGT1A1 VCP ZAP70
